Paper: PMC13642134
Source: Rummagene, which extracts columns of genes from supplementary tables. Genes are given as human symbols even where the study used another organism, and not in the table's order.

Column: v1.xml-Table_2-Bull
Genes (6): PDE1A, SSBP1, TMEM182, TMEM68, UBE2J1, ZNF180

Column: v1.xml-Table_2-Gene_name
Genes (5): PDE4A, SSBP2, TMEM62, UBE2V1, ZNRF2
